Paper: PMC9354433
Gene lists read by software from the paper's tables and supplementary files (Rummagene). Names were converted to human gene symbols, whatever the organism studied; row order is not kept.

Column: 40168_2022_1310_MOESM2_ESM.xlsx-Table_S6-Unnamed_6
Caption: and non-healthy samples. After the pre-processing and quality control, there are 2,636 healthy and **1**  Additional file 2: Table S1. Number of discovery and validation samples used for MRS evaluation and validation from the GMHI multi-study cohort. Table S2. AUC values for six common alpha diversity indices on the whole community to predict alive and deceased status in the NYULH COVID-19 cohort. Table S3. The identified species for MRSα construction in terms of comparisons among healthy, CA, CC, CD, RA, and nonhealthy based on the discovery samples in the GMHI multi-study cohort. Table S4. Average and standard deviation of relative abundances of the identified species in Healthy, CA, CC, CD, and RA discovery samples from the GMHI multi-study cohort. The identified species are used for MRSα construction in terms of pairwise comparisons of Healthy versus CA, CC, CD, and RA, respectively. Table S5. Average and standard deviation of relative abundances of the identified species in Healthy, CA, CC, CD, and RA validation samples from the GMHI multi-study cohort. The identified species are used for MRSα construction in terms of pairwise comparisons of Healthy versus CA, CC, CD, and RA, respectively. Table S6. Factors used for metagenomic, metatranscriptomic and host transcriptomic risk scores in the NYULH COVID-19 cohort
Genes (99): NDUFA5, MUC3A, FCRL5, TRIR, DET1, GLDN, RERG, DEFB4B, MYL9, FAM227B, PPP1R1B, E2F7, CLC, SACK1D, ANKRD20A1, TMEM263, ACOT4, RSPO1, MT-ND6, MZB1, HES1, S100A7, RAPGEF5, TXNIP, HTN1, PRB3, DEFB4A, FOXP3, STATH, PRRX1, HAS2, PRR4, DNAJA4, NR2F1, MRPL17, TREML1, MT-ND5, ELAPOR2, MT-ND4L, MS4A1, STK11, IRAK1BP1, SYTL5, ERICH2, ACTR3C, TZMP1, ATG101, SPRR2F, MMP1, DHX58, CHCHD5, ALDH7A1, MT-CYB, BCL7B, MS4A3, NR4A2, MICOS13, COMMD6, TMA7, COL5A2, SP140L, CHCHD7, ITGB3, MT-CO3, FAM110C, ALDH6A1, SLAIN2, FOXN4, RGS17, PTPN13, MT-ATP8, NIPA1, NKX3-1, PRIMPOL, EVI5, DYNLT5, RPH3AL, TPD52, SLC12A1, HAUS1, JCHAIN, HTN3, MT-ND3, COMTD1, CEACAM8, ZNF208, GLYATL2, YES1, CCDC30, CRACR2B, NUDT21, NACA2, SLAIN1, UBE2E3, COPZ1, CHIC1, LRRC23, C6orf58, BPI
